Source: Rummagene, which extracts columns of genes from supplementary tables. Genes are given as human symbols even where the study used another organism, and not in the table's order.

Genes (46): ETFRF1, AK6, RFK, CISD1, NAPB, GUCY1B1, TRMT10C, GLRX2, NDUFA9, CHL1, TAF9, ATP6V1A, GRIA2, ATL1, VPS35, EPM2AIP1, SCOC, ATP6V1B2, MRPS35, EXOC8, NDUFA5, ATP6AP2, MDH1, PRPS2, UBE2T, ACSL3, PFN2, CCNB1, TMEM33, TOMM70, USP33, MKKS, MRPS30, AP3M2, TMEM14A, MRPL42, PREPL, NDUFB5, BLOC1S6, GHITM, YARS2, ABL1, NECAP1, ATP6V1D, SKP1, COQ10B
Column: 41598_2025_Article_30392.nxml-Table_2-Unnamed_0

Genes (252): NCKAP1, ALOX12, TTC33, LZTFL1, COPS3, CAND1, MED21, PAFAH1B1, PLK2, MTMR9, AASDHPPT, NDFIP2, NECAB1, CDC50A, PSIP1, ADAM22, ETFRF1, SEC23A, DSE, DZIP3, COPS4, RPP30, BLOC1S6, ZC3H15, TSLIG3B, PRKACB, AK6, PFDN4, KLHL42, AKAP11, FAM169A, TXNL1, YARS2, KIF21A, GPR22, ABHD10, SELENOI, RUFY3, VPS35, SKP1, PRPS2, GUCY1B1, AP4S1, PJA2, RAP2A, GHITM, SHOC2, BAG4, ARL6, CLVS2, BCAP29, MKKS, ZYG11B, ACP1, NAA30, NDUFB5, FBXO3, GRIA2, KBTBD8, UHMK1, PDP1, UBE2N, XK, USP14, EEIG2, NSF, EIF1B, SCOC, ANKRD46, IMPA1, SUFU, MEIOC, SNURF, ZNF711, NDUFA9, TRIM37, DNAJB9, PGM2L1, OAT, ATL1, ARMCX5-GPRASP2, NDUFA5, EIF4A2, SYNJ1, MRPL42, LMBRD2, ISCA1, MAPK9, ELOC, TOMM70, TM6SF1, PACRGL, GABRA1, SLC35B4, WDR12, MORF4L2, BTBD10, UBQLN1, TRIM23, NAP1L3, CCNB1, MTMR6, PRNP, EXOC8, EIF4E3, TMX3, DSTN, KRAS, SERPINI1, TRMT10C, SLC25A40, FBXO9, SUMO1, EPDR1, DGKE, DYNC1LI1, SLC39A10, RWDD2A, KIFAP3, VTA1, ACTR6, CEP15, GLS, BTBD8, ZNF483, GLRX2, CAB39, MRPS35, GLIPR1, FAM3C, AP1AR, MDH1, DMXL2, AP3M2, EPM2AIP1, PTRH2, TRUB1, DDX1, COPS8, USP33, NAPG, ZNF25, DCP2, SRPRB, GGH, POLR2K, TMEM33, TCEAL7, RFK, B4GALT6, NAPB, G3BP2, BBS7, NRBF2, PFN2, TIPRL, MRPS30, SUCLA2, GMPS, OCIAD1, MICU3, MATR3, MZT1, PSMD12, ELOVL4, SPCS3, PTGR1, EIF5A2, ABL1, PLCXD2, ATP6V1A, PAQR9, ATP6AP2, DNM1L, ATP6V1D, KIF3A, FBXW7, SCAND3, DYNLT3, PREPL, WDR47, OCRL, CSRNP3, RAB11A, SLC3A1, ACTR10, CALM2, RAB14, SCN2A, FAXC, GNL3, OPA1, RAD23B, CLTC, RLIM, COQ10B, ATP6V1B2, MCTS1, YPEL5, GSKIP, SUB1, DUS4L-BCAP29, TAF9, SCAMP1, RAB9B, ATP2B1, OXCT1, DCK, UCHL5, NECAP1, KRT222, TMEM14A, STAT1, CHL1, PPP3CB, HSDL1, CNOT7, PPM1A, PMPCB, FIP1L1, HDGFL3, STEAP2, CMAS, CISD1, DNAJB14, HENMT1, MPC2, SEH1L, MRPL3, HOOK1, VDAC3, WASL, B3GALNT1, UBE2T, MAP9, SLC9A6, LAMTOR3, ACSL3, PDK3, CD47, ZDBF2, GABRA4, MAD2L1, PPP2CA, RNMT, NUDT21, GLRB, SSX2IP, NPTN, SLC25A46, STRAP, PCMT1
Column: 41598_2025_30392_MOESM1_ESM.xlsx-S3-Table_S3_core_genes_in_AD_TCX_consensus_network; 41598_2025_30392_MOESM1_ESM.xlsx-S3-Unnamed_1

Genes (208): MTA1, MAP2K4, AFTPH, OPN3, AAGAB, DGKE, ATP2B1, KDM1A, PAM, MAVS, ADAM22, CD47, DMXL2, MCTS1, RAB3GAP2, POLD4, GNPDA2, GABRB2, DHX34, STEAP2, SLC9B2, FRMD8, VPS50, SLC25A36, CDC27, HOOK1, STAT1, FAM133A, PRKACB, ANK2, NPY5R, EFR3A, RASGRP1, ZDBF2, YARS2, DPP9, LRPPRC, ZDHHC17, DNM1L, REPS2, DMPK, CHM, KRR1, PIAS4, MRPL3, AXIN1, INSIG2, GLRB, PRKCI, SLC27A1, GABRA4, VPS36, UBA5, HDAC7, SSX2IP, FBXO3, SLC25A46, PDHX, SLC30A9, FAXC, HSPA14, RAPH1, CLASRP, FIP1L1, DUS4L-BCAP29, RAB3GAP1, TRUB1, RNMT, TRAPPC13, PAK3, SLC25A40, DYNC1LI1, NDUFAF5, SCAND3, CAMK4, BRWD1, NDFIP2, PACS2, GRIA2, RBCK1, FZD3, BCAT2, DNAJB14, CERS4, SH3BGRL2, CLVS2, ZFAND1, VAMP4, CTRL, SCAMP1, DCAF6, HERC3, SLC39A10, ARHGEF1, SUDS3, GFM2, ORC4, OPA1, SEC23A, PHF2, HEATR5B, ARL8B, USP33, DCUN1D4, SLF1, PRKAA2, LRRC40, GYS1, CHL1, FLRT3, SLC25A12, ASAH2B, ATAD1, GPR180, ELAVL2, KITLG, FASTKD2, BCAP29, UCHL5, PAK4, ANKMY2, WDPCP, EBAG9, RELCH, TMX3, AASDHPPT, ELMOD1, KIFAP3, ACSL4, NFIC, TAX1BP1, MOB3A, FGFR1OP2, ATF2, RILPL1, KRAS, SHOC2, FAM169A, SACM1L, RAVER1, KIF21A, ZNF223, MINDY3, METAP1, IFT57, ANKUB1, BTBD10, ARL6, AKT2, USP14, RNPEPL1, LEMD3, SLC6A15, TOGARAM1, TCF3, TPTEP2-CSNK1E, GLS, BCAT1, LZTFL1, SNX14, WDR36, NCKAP1, BLTP3B, GPR22, LRRN3, LRCH4, ZNF70, XRCC3, ECE1, SLC38A10, RBM11, ELOVL4, VPS41, FHIP2A, DZIP3, FAM234A, ZNF25, DNAJC10, BCL7C, MEF2C, DDX1, NECAB1, FBF1, TSLIG3B, CASD1, CACUL1, CSRNP3, REDIC1, WDR7, VTA1, SCN2A, CHIC1, MICU3, BRI3, CERT1, OLA1, ATXN10, WDR12, RCHY1, LNPK, FBRS, PACRGL, BTBD8, FBXW7, NCKAP5L, BBS7, PPP3CB, TYK2
Column: 41598_2025_30392_MOESM1_ESM.xlsx-S4-Table_S4_core_genes_in_TCX_control_consensus_network; 41598_2025_30392_MOESM1_ESM.xlsx-S4-Unnamed_1

Genes (31): CMAS, CD83, PFN2, COPS7A, TBC1D9, SYT13, NDRG4, NNAT, STOML1, STX1A, CHDH, CDH23, ENO2, NECAP1, FAM162A, SUB1, RFX2, AP3M2, PPEF1, ARF5, GSKIP, FN1, SYP, TAC1, CHGB, CD200, COX7A2, GGCT, TARBP1, COL12A1, BEX4
Column: 41598_2025_30392_MOESM1_ESM.xlsx-S5-Table_S5_Differential_expressed_genes_in_AD_in_temporal_cortex_datasets; 41598_2025_30392_MOESM1_ESM.xlsx-S5-Unnamed_1

Genes (384): DDIT3, VDAC1, CYBB, VDAC2, ATG13, ATF6, NDUFB4, KLC4, CTNNB1, ITPR3, INS, LRP6, NDUFB1, PSMD7, CACNA1S, WNT9B, MT-ND1, COX6A1, NDUFA6, NDUFA5, NDUFA8, WNT7A, NDUFA12, PTGS2, TUBB2B, CASP3, LRP5, WNT3, NDUFB11, PLCB4, ATP2A1, COX6B1, PSMB1, CSF1, MT-ATP6, PSMC6, UQCRC2, NDUFS2, MAP2K1, ATP5MC2, PSMA1, KLC3, PPP3CA, SLC39A4, ITPR2, SEM1, APOE, GAPDH, NDUFA1, COX7A1, SLC39A11, COX4I1, NFKB1, GSK3B, WNT2B, WNT11, AGER, CSNK2A2, NOS2, WNT7B, TUBB2A, ITPR1, FRAT2, ATP5PB, NOX4, SLC25A4, FADD, NOX1, PIK3R3, MAP2K2, MT-CYB, INSR, PSMA4, BACE2, ATP5PO, ATP5F1C, MME, DKK1, HSD17B10, ATP5F1A, SDHC, PIK3R2, PSMA7, PSMC3, COX5A, CHUK, FZD10, MTOR, COX7A2, SLC25A5, IL1A, AXIN2, VDAC3, GRIN2D, RTN4, NDUFS3, WIPI2, PSMB6, SLC39A13, CSNK1A1L, TUBA8, ATP5F1E, TUBA3E, IL1B, KIF5A, COX7A2L, LPL, CSNK2B, PSMD11, UQCRC1, SLC39A2, TUBAL3, DVL3, NDUFAB1, PLCB2, COX6A2, CYC1, MT-ND4, RYR3, SLC39A9, AKT2, CSNK2A3, COXFA4L2, SLC11A2, RELA, IKBKB, PSMD1, EIF2AK2, PSMD14, PIK3R4, COX7B, SLC39A10, BECN1, BID, CALML3, IKBKG, CHRM3, DVL2, CALML5, FZD8, PSMB7, TUBB, PPP3CB, MAPK3, COX8A, NDUFA11, GRIN2B, TUBA1B, LRP1, NDUFC2, NDUFB3, FZD5, MAPK1, ATP2A2, CASP9, AKT3, SLC39A8, WNT6, ULK2, PIK3CB, PSMD13, COX5B, COX7B2, COXFA4, DKK4, WNT10B, IRS1, SLC39A14, NCSTN, CSNK1A1, NDUFB8, PSMD4, IDE, PSMC1, CASP8, ERN1, PSMD6, MCU, CALML4, PPP3R1, ARAF, SLC39A3, UQCRQ, XBP1, UQCR10, CHRM5, MT-CO2, EIF2S1, EIF2AK3, SNCA, TPTEP2-CSNK1E, NAE1, CALM3, TUBA1A, CACNA1F, KRAS, TRAF2, NDUFC2-KCTD14, NDUFV3, NDUFS4, MT-CO3, CACNA1D, SLC25A31, GRIN2C, TUBB1, WNT9A, CHRM1, FZD9, UQCRB, MT-ND5, KLC2, ATG2A, UQCRFS1, MT-ND3, PPP3R2, NDUFS6, TUBB6, CDK5R1, NDUFA2, KIF5B, SLC25A6, NRBF2, CAPN2, CACNA1C, SDHA, PSENEN, ATG14, WNT1, PSMA2, NDUFB6, ATP5F1D, MAPK8, HRAS, WNT10A, PIK3CD, PSMA5, COX6B2, TNF, ATP2A3, NDUFC1, MAP3K5, PSMA8, ULK1, CASP12, WNT4, TUBA3C, BACE1, KIF5C, ATP5MC3, KLC1, ATF4, SLC39A5, TUBA1C, SLC39A6, NDUFB9, FZD1, CALM2, TUBA4A, TUBB4A, AMBRA1, IRS4, APC, COX8C, MAPT, NDUFB2, WNT5A, NOS1, TUBB4B, MAP2K7, WIPI1, NDUFA3, TUBB8, MT-ATP8, PPID, PSMC5, FZD2, NDUFS7, APH1A, PSMB2, MAPK10, RB1CC1, APC2, IL6, PSMA3, WNT3A, PSMD8, PSEN2, NDUFB5, FZD6, NDUFS1, PSMD3, NDUFS5, MT-CO1, GNAQ, NDUFS8, PLCB3, TUBB3, BECN2, NRAS, CAPN1, APAF1, PIK3R1, TNFRSF1A, FZD3, PIK3C3, GRM5, ADAM10, GRIN2A, NDUFA7, ATP5PF, RTN3, PSMD9, CHRNA7, IRS2, CSNK2A1, NDUFB10, CASP7, PSMC4, COX7C, ATG101, ATP5F1B, DVL1, APBB1, PSMB3, FZD7, CDK5, AKT1, ADAM17, PSMD12, FRAT1, ATP5MC1, WNT16, PLCB1, COX4I2, ADRM1, SLC39A7, CALM1, PSEN1, WNT5B, BAD, NDUFV1, CYCS, NDUFB7, ATP5PD, PPIF, NDUFV2, UQCRH, WNT8A, FZD4, SLC39A12, FAS, PPP3CC, SDHB, COX6C, AXIN1, MT-ND2, NDUFA9, NDUFA10, UQCRHL, PSMA6, PSMB4, RAF1, TUBA3D, NDUFA13, WNT2, GRIN1, SLC39A1, UQCR11, BRAF, PSMD2, MAPK9, MT-ND6, PSMB5, PIK3CA, APP, PSMC2, DKK2, CSNK1E, WNT8B, APH1B, SDHD, ATG2B, CALML6, MT-ND4L
Column: 41598_2025_30392_MOESM1_ESM.xlsx-S7-Unnamed_1

Genes (370): ERN1, SLC39A13, CSNK2A1, CSNK2B, ATP5F1A, UQCRB, TRAF2, CSNK1E, TUBB6, NDUFA13, ARAF, NDUFS3, DVL1, COX6A2, PSMA5, PSMD9, NDUFB9, GRIN2D, CHUK, CSNK1A1, FZD5, WNT1, IL6, NDUFA6, SLC25A4, UQCRC1, MME, COX5B, TUBB1, GNAQ, FRAT1, PIK3CD, APC2, FZD8, GRIN2B, KLC3, PSMD2, FAS, GRIN1, NDUFA7, MAPK8, APH1A, LRP1, NDUFS8, SDHA, NDUFA3, CACNA1C, IKBKG, COX6B2, TUBA3D, PSMA2, APC, UQCRC2, UQCR10, TUBA4A, WIPI2, NRAS, PSMD8, CYCS, PSMC3, PSMB3, ATP5F1B, SLC39A1, FZD7, ITPR3, SDHB, ULK2, DKK4, WNT5B, PPP3R1, HSD17B10, KIF5A, MTOR, PSMB1, NDUFA9, SLC39A10, WNT3A, PLCB2, IRS2, NDUFS4, ADRM1, WNT9B, PSMB7, RAF1, ATP5F1C, ATP5PF, PSMC1, NDUFV3, ATP2A2, FZD4, NDUFB4, TUBA3E, WNT8B, NDUFA11, SLC39A11, IL1A, PIK3C3, TPTEP2-CSNK1E, PPP3CC, ATF6, WIPI1, SDHD, TUBA1A, PSEN2, TUBA1C, WNT10A, GRIN2C, TUBB4B, GRM5, APOE, CASP7, PSMB5, NDUFB1, WNT7B, IRS1, WNT2B, VDAC3, NDUFS1, ATG101, DKK2, UQCR11, CASP3, NDUFB2, NDUFB6, NOS1, CASP8, SLC39A9, PSMD12, VDAC1, DKK1, NDUFS7, WNT6, CALM1, BAD, COX8C, PSMD4, SLC39A7, SEM1, WNT8A, NDUFAB1, ATG13, ATP5PD, ADAM10, PSMB4, MAP2K2, INS, CHRM3, KIF5B, SDHC, EIF2S1, NDUFS5, ATP2A3, PSMC5, APBB1, NOX4, NDUFA12, DDIT3, KRAS, TUBB8, COX4I2, PIK3CB, TUBA3C, COXFA4L2, SLC39A2, PPP3CB, CHRM1, MAP3K5, TUBAL3, FADD, MAP2K1, UQCRQ, AKT3, DVL2, UQCRH, RELA, ATG2A, BACE1, WNT10B, NDUFB10, PSMA6, FZD6, TUBB4A, APAF1, XBP1, PSMD7, APH1B, ATP5MC2, NCSTN, SLC39A12, PSMD11, ATF4, MAPK10, AMBRA1, CALML5, RTN4, GRIN2A, NDUFV2, CDK5R1, AXIN1, TUBB2B, BECN2, NDUFA10, NDUFC2-KCTD14, IDE, PPID, RB1CC1, SLC39A3, AXIN2, VDAC2, PSMD1, NRBF2, CSF1, CYBB, AKT2, KIF5C, TUBB2A, COX5A, PIK3R3, COX8A, PSMB6, IRS4, APP, SLC11A2, UQCRFS1, GSK3B, NDUFA8, CAPN2, FZD1, NDUFA2, TUBA8, SNCA, COX7B, DVL3, AKT1, NOS2, INSR, TNF, WNT9A, CSNK1A1L, KLC1, ATG2B, PSMD14, BECN1, SLC39A6, CALML3, COX7A1, CALM2, CACNA1D, EIF2AK2, ATP5F1D, PIK3CA, MAP2K7, NDUFC1, MAPK9, LRP5, ATG14, NDUFS2, ATP5PB, PPIF, HRAS, KLC2, PSMB2, PSMC4, CHRNA7, PSMC2, FZD3, NDUFS6, COX7C, LPL, PSMD6, MAPT, PIK3R1, COX6C, CALML4, LRP6, PSMD3, COX7A2L, ITPR1, PSMA7, BID, PPP3R2, COX6B1, NDUFB11, GAPDH, PSMD13, PSMC6, NFKB1, MAPK3, ATP5MC1, PSENEN, TUBB, TUBB3, FRAT2, EIF2AK3, FZD2, CASP9, SLC25A31, CACNA1S, ADAM17, IL1B, COX7A2, WNT3, NDUFB3, ITPR2, SLC39A8, FZD9, CALM3, RYR3, ATP5MC3, WNT5A, NDUFA5, CALML6, KLC4, MAPK1, SLC39A5, PPP3CA, MCU, CSNK2A2, CAPN1, PSMA8, PSMA4, CSNK2A3, ATP5F1E, ATP5PO, CHRM5, SLC39A4, PSMA3, CTNNB1, WNT2, WNT4, ULK1, NDUFA1, PSEN1, WNT7A, PTGS2, WNT16, PLCB3, PSMA1, SLC25A6, BRAF, AGER, CYC1, UQCRHL, BACE2, PIK3R4, SLC39A14, COXFA4, NDUFB5, TUBA1B, SLC25A5, FZD10, NOX1, NDUFB7, NAE1, PLCB4, NDUFV1, TNFRSF1A, PIK3R2, CDK5, NDUFB8, CACNA1F, COX7B2, COX4I1, COX6A1, NDUFC2, WNT11, RTN3, PLCB1, ATP2A1, IKBKB
Column: 41598_2025_30392_MOESM1_ESM.xlsx-S7-Unnamed_3

Paper: PMC12689637
